Paper: PMC9748866
Source: Rummagene, which extracts columns of genes from supplementary tables. Genes are given as human symbols even where the study used another organism, and not in the table's order.

Column: LSA-2022-01788_TableS6.xlsx-hub-directConnected-exp-humanEnsembl; LSA-2022-01788_TableS6.xlsx-hub-directConnected-exp-humanGene
Genes (519): MAPKAPK2, IPO8, ELOVL5, RELA, STAT1, UBE2T, MAPRE2, TMEM120A, GPBP1L1, GART, CPOX, ZDHHC17, PLOD3, NFE2L2, HMGCS1, SLC39A14, NUSAP1, EPB41L1, IFITM3, CFLAR, AGPAT3, KAT7, LPCAT1, ARAF, AP1G1, DNAJB2, ATP2A2, AACS, GAA, SLC25A28, DHCR24, FTH1, RBM15B, UHRF1, AGRN, EMC8, PDLIM7, TMEM59, AGFG1, INPPL1, CTTN, CSRP2, BLVRB, PCYOX1, STIM1, PARP1, HUWE1, FSTL1, PIAS1, TXN2, FASN, ACSL3, ARHGAP23, ZFYVE21, ING2, G3BP2, RNF181, OBSL1, CD47, ATG4B, FAF2, SLC11A2, NCAPG2, B4GALT3, FECH, SIN3A, SMAD4, BSG, ST13, SLC25A39, DNAJC2, LZTS2, SLC25A37, SLC30A5, SPSB3, SPARC, ECM1, GNA12, CALM1, CASP3, CNN3, PDIA5, PDCD7, APLP2, AGPAT2, AMOTL2, TADA3, ORC2, TSPAN9, NME3, AP1B1, MGRN1, MTMR4, FEM1B, TMBIM1, DLGAP4, BLMH, SSH1, SREBF1, FBXL19, CCT2, FSCN1, UBA6, HNRNPK, UBE2E1, CDC27, MAGED2, UNG, YAP1, CEBPZOS, SLC4A2, NUCLEOLIN, DYNC1LI2, DNAJA1, PLIN3, TMEM68, CENPF, IL13RA1, CMTM4, MFGE8, PRKCZ, SLC25A51, PTOV1, ENTPD4, TUBG1, SCARB1, MBD3, CHEK1, ACO1, KLHDC3, HAUS1, MRPL14, HMBS, SPTAN1, NUMB, SOS1, DAG1, AP2B1, UBFD1, TMBIM6, ACAT2, MTFR1L, APEH, SHISA5, EIF4G3, CD59, APOE, NAA50, EPB41, PLAU, EIF3D, MTA3, TWSG1, DCUN1D1, EID1, DAPK3, NT5DC2, SLC25A1, S100A11, MAPK3, PCGF5, GNAS, LSS, HEXIM1, PTGR1, MEN1, CREG1, RAI14, LLGL2, ZDHHC3, PCM1, CDCA7, NDC1, VIM, MFN2, OXSR1, LIMA1, HADH, ARNT, EPS15L1, STK10, RPS28, GSTP1, ATP11A, ACTR3, HIF1AN, UGP2, SUV39H2, ALS2, SBF1, DVL3, COTL1, CRIP2, NHERF1, CRAT, SP1, PFKL, SREBF2, SEMA4B, UBLCP1, TNRC18, SERINC3, ABHD17A, PKN1, FYN, EML4, RPL3, DONSON, BIN1, ANKLE2, NOL8, CKAP5, ITGA6, SIAH2, NR2F2, VPS37A, DNMT1, PAFAH1B1, KLHDC2, CAPN2, RCAN1, NID1, HDAC6, UBXN4, IFNAR1, ATXN10, ASL, AKIP1, KPNA6, PTPRA, ZWINT, JUN, SENP1, IDI1, RHOG, HNRNPF, PCMT1, ACADM, ENAH, ZFYVE19, CD63, NIFK, CYB5R3, PRCP, SERPINH1, LIMK2, GRN, ADAM17, ECH1, PHLDA3, ACLY, ZFX, MAPK1, VGLL4, CHCHD10, CSNK1E, ZNHIT1, EPS8L2, SLX9, SRRM1, PACSIN2, PTPRF, RNF26, STX7, TEAD1, SPPL3, GLDC, UNC119, RBM38, B4GALT5, IL6ST, ITPK1, INTS6, TFDP1, STK40, TMEM14C, GNL3, ARFIP2, NISCH, FLAD1, PFAS, CTDSP1, QSOX1, LAMA5, FN1, LAMC1, DBI, YEATS2, PRKAB1, CAPN1, CNPY2, NEDD4, TSC22D1, ABCC5, WDR1, PRNP, PRDX1, SCYL2, MRPS6, MFSD11, FGFR1, MGST3, CTR9, RAB4A, BRPF3, AP2M1, MAP4K4, PPCS, DYRK1A, TGM2, PMVK, PEG10, CCNB1, MTDH, SCD, CYP51A1, APOO, IST1, PFDN6, MARK3, RAB1A, MYH10, PCYT1A, PTDSS2, ROCK2, UBE4A, FUCA2, AHCY, CTBP2, S100PBP, MYL12B, UTP6, SERPINB6, KRT18, CDK2, GLG1, TIAL1, LAMP2, TSPAN3, SENP2, CCND3, SQLE, FKBP4, ADD1, LAMB2, PABPC1, NRAS, HMGN4, AKAP1, CLIP1, ADA, EFHD2, SMARCC1, PRDX5, PAIP1, HYOU1, GNPTG, PRPF18, DAB2, CMSS1, WIPI2, CDK5, NDUFV3, CSNK1D, TXNRD1, TFPI, MICAL2, RAB15, S100A16, ASAP1, FUT8, RAB31, HIBADH, MAP2K3, SMOC1, GALNT1, BST2, PIAS3, HCFC1R1, P4HA2, ANO6, LDLR, CCDC93, RAB11A, DEDD2, UROD, EEF1B2, HNRNPH1, SERPINE1, DNAJC9, ZNF655, NEDD8, ANKRD13A, CTNNA1, TFRC, TUBA1A, TXNDC15, HSP90AA1, PEX3, PSMD4, MYL6, SUPT20H, HSBP1, APRT, ARRDC3, UBC, COL4A1, ANXA4, TMED1, RBMS2, BCKDK, ARL8A, ANXA6, SDC1, FTL, PRRC1, EGFL7, RBPJ, WSB2, KIF20A, ADM, SETD2, TMX2, AKR1B1, CD320, CHD8, TUBB2A, FAR1, TEAD2, FDPS, DEGS1, SGCE, ATXN2L, ATP11B, RBPMS, SEMA4C, CREB1, ATP6V0D1, RTN3, YWHAE, TRIM8, PLCD3, USP7, PRMT2, PLK4, ADAM10, CRELD1, C1GALT1, KIAA1191, MKNK2, TCF25, NSD1, USP1, TOR2A, PPIC, EPAS1, ATP6V1C1, STMN1, MDH1, LDLRAP1, UGCG, SLC46A1, TYRO3, DBNL, C8orf76, GOLGA4, SEC23A, TMED3, YWHAZ, IGF2R, TPM4, LSR, MORF4L2, HSD17B4, KIF2A, MIDN, JADE1, ABCB10, THYN1, METTL9, KIF23, MICU1, NCOR2, ZFAND3, SAR1A, STX3, EHD1, PSME2, EFCAB14, SMAD2, AKT1, GSTZ1, USP9X, MYO10, FBRSL1, SIN3B, ATP1B1, CEBPB, RBMX, OXCT1, FBLN1, CYSTM1, HK1, ABHD2, ALAS1, APP, PPP2R1B, MAGED1, DNAJC11, UCP2, MAEA, PITPNM1, LDHA, ASPH, SAE1, EIF1, CMTM7, SLC6A8, UBE2H
